Paper: PMC2602766
Source: Rummagene, which extracts columns of genes from supplementary tables. Genes are given as human symbols even where the study used another organism, and not in the table's order.

Column: gkn902_1.pdf-5-Gene
Caption: [Supplementary Data]
Genes (19): CALM2 SSR1 ARPC2 RAB31 TRUB1 FERMT2 MTPN BECN1 MRPS16 PTPRF BTF3L4 SURF4 COPB1 COPS8 VAPA WDR82 DR1 HINT1 VIM
